Paper: PMC11535537
Source: Rummagene, which extracts columns of genes from supplementary tables. Genes are given as human symbols even where the study used another organism, and not in the table's order.

Column: 41598_2024_77630_MOESM1_ESM.docx-1-COL1A2
Genes (15): TPPP3, MT1G, CXCR4, IER2, RSPO3, CRYAB, PAX8, NFIB, LMNA, CXCL10, GBP1, FN1, BTG2, COL1A1, ENOX1

Column: 41598_2024_77630_MOESM1_ESM.docx-1-CP
Genes (14): CCL2, SOX17, LGALS1, STAT1, ATF3, CLDN3, FRZB, NUCB2, UBE2C, UPP1, AHCYL1, HSPA8, SQSTM1, DAPL1

Column: 41598_2024_77630_MOESM1_ESM.docx-1-GPNMB
Genes (15): NUCLEOLIN, CST1, SCD, TFF3, KPNA2, NNMT, ATL3, SPP1, NUPR1, C19orf33, HSP90AB1, KRT18, HLA-A, HILPDA, CCL20

Column: 41598_2024_77630_MOESM1_ESM.docx-1-IGLC2
Genes (12): CD63, GSN, CEBPB, AREG, ID1, ELF3, CEBPD, TM4SF1, HLA-DPA1, S100A1, IRF1, TNFAIP2

Column: 41598_2024_77630_MOESM1_ESM.docx-1-ODC1
Genes (15): TUBB, ATF5, IFI27, SLC40A1, TAGLN, LYPD1, ACTN4, PPDPF, KLF6, LCN2, PPIB, SPINK1, RNASE1, FABP5, NFKBIA

Column: 41598_2024_77630_MOESM1_ESM.docx-1-PPP1R14B
Genes (14): B2M, UQCRH, EIF5, S100A13, SST, EGR1, HES1, LAPTM4B, APOE, S100A9, CXCL8, TNNT1, PDIA3, TUBA1B

Column: 41598_2024_77630_MOESM1_ESM.docx-4-FBLN1
Genes (10): ARHGAP29, CLU, CXCL12, PAMR1, EGFL6, DCN, CCN2, C3, GEM, PHLDA1

Column: 41598_2024_77630_MOESM1_ESM.docx-4-C1S
Genes (11): VCAM1, TDO2, NGF, TGFB3, MARCKSL1, FJX1, SOD3, ZEB2, TNFAIP6, GAS1, IGF1

Column: 41598_2024_77630_MOESM1_ESM.docx-7-Name
Genes (5): DCN, GAPDH, CXCL12, CXCR4, KRT19
